Paper: PMC11625047
Gene lists read by software from the paper's tables and supplementary files (Rummagene). Names were converted to human gene symbols, whatever the organism studied; row order is not kept.

Column: 43044_2024_Article_587.nxml-Table_2-Gene
Genes (11): LDB3 MYLK2 NEXN ACTN2 TNNC1 MYH6 CASQ2 JPH2 CAV3 VCL ANKRD1
